Gene lists read by software from the paper's tables and supplementary files (Rummagene). Names were converted to human gene symbols, whatever the organism studied; row order is not kept.

Genes (126): ABCC6, ACAN, ADAMTSL2, AKR1C2, ANKRD11, ASMT, ATAD3A, BRD2, BTNL2, C2, C4B, CATSPER2, CCHCR1, CDSN, CEL, CFB, CFC1, CLCNKB, COL11A2, CORO1A, CRHR1, CRLF2, CSF2RA, CSNK2B, CTAGE6, CYP21A2, DAXX, FCGR2B, FCGR3B, FLG, FLNC, GCSH, GOLGA6L10, GOLGA6L6, GPC6, GPX5, GRM5, GTF2IRD2, HBA1, HBA2, HBG1, HBG2, HERC2, HLA-A, HLA-C, HLA-DPB1, HP, HS6ST1, HSPA1L, HYDIN, IKBKG, KANSL1, KIR3DL1, KRT86, LRRC37A, LTA, MAPT, MICA, MPIG6B, MSH5, MSTO1, MUC12, MUC4, MUC5B, MYH6, MYH7, NCF1, NCR3, NEB, NF1, NLGN4X, NLGN4Y, NOTCH2, NOTCH4, NPIPB5, NSF, OCLN, ODAD2, OPN1LW, OPN1MW, OR13C5, OTOA, PHC1, PIEZO2, PKD1, PLEKHM1, PMS2, PSMB8, RAB40AL, RANBP2, RGPD4, RHD, RPS17, SDHA, SHOX, SKIC2, SMN1, SPRY3, STAT5B, STRC, SYNGAP1, TAP1, TAP2, TAPBP, TCAF2, TMEM231, TMLHE, TNF, TNXB, TPSB2, TTN, TUBB2A, TUBB2B, TUBB8, TUBG1, UGT2B10, UGT2B15, VARS1, VARS2, VCX3A, VWF, WHR1, WNT3, ZFP57, ZNF674, ZNF717
Column: mmc12.xlsx-Supplementary_table_6-Unnamed_4; mmc12.xlsx-Supplementary_table_6-Unnamed_5
Caption: Supplementary Table S6

Paper: PMC8377240
